Paper: PMC11782783
Source: Rummagene, which extracts columns of genes from supplementary tables. Genes are given as human symbols even where the study used another organism, and not in the table's order.

Column: 12672_2025_1832_MOESM1_ESM.docx-0-Symbol
Genes (129): SLC6A3, SCN5A, GSTP1, CXCL2, BCL2, KCNH2, NR1I3, INSRR, PCOLCE, IRF1, EGFR, PSMD3, SPP1, CHRM2, HSD3B1, DCAF5, PTGS2, IFNG, ADRA2C, CHRM4, SLC6A4, CXCL10, DIO1, IL1A, E2F2, HSD3B2, ESR2, STAT1, MMP1, CHEK1, CTSD, PTGS1, SLC6A2, CYP1B1, SLPI, CHRM5, ADRA1B, CXCL11, NPEPPS, RXRB, MAPK14, AKR1C3, PPARG, RUNX2, CASP3, OPRD1, RASA1, IGFBP3, DPEP1, GSTM1, ESR1, CAMKMT, PPP3CA, ALOX5, CLDN4, MAOB, DRD1, ADRA1A, ADRB1, HTR3A, PARP1, ADRB2, MMP3, HSP90AB1, ADH1C, GABRA1, MAPK8, HSF1, NCOA2, PGR, LYG1, BAX, NCOA1, ADRA1D, NQO1, CD40LG, ICAM1, JUN, CHRM3, PKIA, GRIA2, PRSS1, OLR1, TNFAIP6, CHRM1, CHUK, TOP2A, RASSF1, NFE2L2, CYP1A2, AHSA1, IL4, DPP4, SELE, RELA, NR1I2, ACP3, PON1, CCNA2, GSTM2, CYP3A4, CDK1, CHEK2, HAS2, IKBKB, ERBB3, F7, PPARD, NCF1, AKR1B1, VCAM1, ABCG2, PPARA, AKT1, ADH1B, RXRA, AR, E2F1, MPO, IGF2, COL3A1, AHR, HK2, CYP1A1, CDK2, HMOX1, OPRM1, ACHE, GSK3B
